Paper: PMC3670739
Gene lists read by software from the paper's tables and supplementary files (Rummagene). Names were converted to human gene symbols, whatever the organism studied; row order is not kept.

Column: mst014.nxml--Gene_Name
Caption: questions of this study and has previously been only partially explored (Kalitsis and Safferty **2**)  Newly Recruited 3'-UTRs of RDDGs: 3'-UTR Lengths (in bp) in Human and Mouse RDDGs in Connection with Their Expression ProfilesRTL1PEG10LDOC1LC22ORF29ZCCHC5ZCCHC16RGAG4LDOC1Fam 127aFam127bFam127cRGAG1PNMA1PNMA2PNMA3MOAP1PNMA5PNMA6aPNMAL1PNMAL2ZCCHC12ZCCHC18CCDC8ARCGIN1KRBA2SCAND3NYNRINASPRV1
Genes (24): LDOC1 NYNRIN RTL6 PEG10 PNMA8B KRABD2 GIN1 PNMA5 PNMA1 ZCCHC12 PNMA2 PNMA3 RTL5 ZCCHC18 ASPRV1 CCDC8 RTL1 ARC RTL9 PNMA8A RTL3 MOAP1 SCAND3 RTL4
